Paper: PMC6442368
Gene lists read by software from the paper's tables and supplementary files (Rummagene). Names were converted to human gene symbols, whatever the organism studied; row order is not kept.

Column: 141289_1_supp_251888_pjqfps.xlsx-Protein_quant_Spectronaut-Unnamed_2
Caption: Supplemental_Table_2
Genes (2263): A1BG, AAAS, AAK1, AAMDC, ABCA7, ABCB5, ABCB7, ABCD2, ABCD3, ABCF1, ABCF2, ABCF3, ABHD5, ABI1, ABR, ACAA1, ACACA, ACAD8, ACAD9, ACADM, ACADS, ACAP1, ACAP2, ACAT1, ACBD3, ACLY, ACOT7, ACOT8, ACOT9, ACOX1, ACOX3, ACSF3, ACSL1, ACSL3, ACSL4, ACSL5, ACSS2, ACSS3, ACTA1, ACTB, ACTG1, ACTN1, ACTN2, ACTN4, ACYP1, ADA, ADA2, ADAM8, ADAP1, ADAR, ADD1, ADH5, ADH7, ADK, ADPGK, ADRB2, ADRM1, AGAP2, AGFG1, AGK, AGL, AGO1, AGO4, AGPS, AGTRAP, AHCTF1, AHCY, AHSA1, AHSG, AIF1, AIFM1, AIG1, AIMP1, AIMP2, AIP, AKT1, AKT2, ALDH2, ALDOA, ALDOC, ALG1, ALG11, ALG2, ALG3, ALG5, ALYREF, AMOT, AMPD2, AMPD3, ANKAR, ANO10, ANO3, ANO6, ANXA1, ANXA11, ANXA2, ANXA3, ANXA4, ANXA5, ANXA6, ANXA7, AP1B1, AP1G1, AP1G2, AP1M1, AP1S1, AP1S2, AP2A1, AP2A2, AP2B1, AP2M1, AP2S1, AP3B1, AP3D1, AP3M1, AP3S1, AP4B1, AP4S1, AP5B1, APBB2, APEH, APEX1, APH1B, API5, APLP2, APMAP, APOA1, APOB, APOBEC3H, APOBR, APOH, APOL2, AQR, ARAP1, ARAP2, ARAP3, ARCN1, ARF3, ARF4, ARF5, ARF6, ARFGEF1, ARFGEF2, ARHGAP45, ARL1, ARL11, ARL2, ARL3, ARL6IP5, ARL8A, ARL8B, ARMC8, ARPC2, ARPC3, ARPC4, ARPC5, ARRB1, ARRB2, ARSA, ARSB, ASAH1, ASAP1, ASCC2, ASF1A, ASH2L, ASNS, ASPG, ATAD1, ATE1, ATG2A, ATG3, ATG4B, ATG5, ATG7, ATG9A, ATM, ATOX1, ATP5F1E, ATP5ME, ATP5MG, ATP5MK, ATP5PD, ATP5PO, ATP6AP2, ATP6V0A1, ATP6V0C, ATP6V1D, ATP6V1F, ATP9A, ATR, ATRX, ATXN3, AUP1, B3GALT4, BABAM2, BACC1, BACH1, BAG1, BAG5, BAG6, BANF1, BASP1, BAX, BAZ1A, BAZ1B, BCAP31, BCCIP, BCL10, BCL7C, BCR, BDH1, BDP1, BEX3, BICD2, BID, BIN2, BIRC2, BIRC6, BLMH, BLVRB, BMS1, BMX, BNIP1, BNIP2, BOLA2, BPI, BPNT1, BRCC3, BRD1, BRD3, BRD4, BRI3, BRK1, BROX, BST1, BTK, BTNL8, BUB1, BUB3, BUD31, BZW1, BZW2, C19orf38, C1QBP, C2CD5, C5AR1, C6orf58, CAB39, CALR, CAMP, CAND1, CAP1, CAPG, CAPZB, CARD6, CARD8, CARD9, CARF, CASP1, CASP3, CASP4, CASP5, CASP6, CASP8, CBL, CBLB, CBR1, CBX1, CBX3, CBX5, CCAR1, CCAR2, CCDC88C, CCDC9, CCM2, CCN6, CCNY, CCR1, CCS, CCT6A, CCZ1B, CD101, CD14, CD177, CD2AP, CD300LF, CD302, CD33, CD37, CD38, CD44, CD47, CD48, CD53, CD55, CD58, CD59, CD63, CD81, CD82, CD93, CDC37, CDC40, CDC42, CDC5L, CDC73, CDIPT, CDK14, CDK2, CDK5, CDS2, CDV3, CEBPB, CEBPE, CELF2, CEMIP2, CENPB, CENPC, CENPU, CENPV, CEP95, CEPT1, CERKL, CERS2, CETN2, CFAP221, CFLAR, CHD1, CHD2, CHD4, CHD7, CHERP, CHID1, CHIT1, CHKB, CHMP3, CHMP5, CHMP6, CHMP7, CHP1, CHTOP, CHUK, CIAO1, CIB1, CISD1, CISD2, CKAP4, CKAP5, CLCN7, CLIC1, CLIC4, CLIC6, CLINT1, CLIP1, CLIP3, CLN6, CLP1, CLSTN1, CMC1, CMC2, CMIP, CMTR1, CNBP, CNDP2, CNIH4, CNN2, CNNM3, CNOT1, CNOT3, CNOT9, CNPY2, CNPY3, CNTRL, COASY, COG1, COG3, COG5, COG6, COG8, COIL, COMT, COPA, COPB1, COPB2, COPE, COPG1, COPG2, COPS4, COPS5, COPS6, COPS7A, COPS7B, COPS8, COPZ1, COQ6, COQ8A, CORO7, COTL1, COX5A, COX5B, COX6C, CPNE1, CPNE2, CPNE3, CPNE4, CPSF1, CPSF2, CPSF3, CPSF6, CPSF7, CPT1A, CPT2, CPVL, CR1, CRADD, CRBN, CREB1, CREG1, CRKL, CRLF3, CRYL1, CSDE1, CSE1L, CSF2RA, CSK, CSN2, CSN3, CSNK2B, CSRP1, CSTF1, CSTF2, CSTF3, CTBP1, CTBP2, CTCF, CTDP1, CTR9, CTSA, CTSG, CUL1, CUL2, CUL3, CUL4A, CUL4B, CUL5, CUTA, CUTC, CWC15, CWC22, CWF19L1, CXCL2, CXCR1, CXCR2, CYB5B, CYCS, CYLD, DAD1, DAPK1, DAPK2, DBNL, DBR1, DCAF7, DCD, DCK, DCP1A, DCPH1, DCPS, DCST2, DCTN1, DCTN2, DCTN3, DCTN4, DCTN5, DCTN6, DCUN1D1, DCXR, DDAH2, DDB1, DDB2, DDI2, DDOST, DDX1, DDX17, DDX23, DDX3X, DDX3Y, DDX41, DDX42, DDX46, DDX5, DDX54, DDX6, DECR1, DEFA1, DEFA4, DEGS1, DEK, DENR, DERA, DERL1, DFFA, DGKA, DGKZ, DHCR7, DHRS1, DHRS4, DHRS7, DHX15, DHX16, DHX36, DHX38, DHX8, DHX9, DIDO1, DIP2A, DIP2B, DIS3, DISC1, DKC1, DLD, DMAC2L, DMXL2, DNAH9, DNM1L, DNM2, DNMT1, DNPEP, DNPH1, DOCK1, DOCK2, DOCK3, DOCK5, DOCK8, DOK1, DOK3, DPEP2, DPM1, DPM3, DPP3, DPP7, DPP9, DPY30, DPYD, DR1, DRG1, DRG2, DSC2, DSN1, DTD2, DTWD2, DTX3L, DUS3L, DUT, DYM, DYSF, E2F3, EBF2, EBP, ECH1, ECI1, ECPAS, EDC3, EDC4, EDF1, EEA1, EED, EEF1A1, EEF1B2, EEF1D, EEF1G, EEF2, EEFSEC, EFHC2, EFHD2, EFL1, EFR3A, EGLN1, EGR4, EHD1, EHD3, EHD4, EIF1, EIF1B, EIF2A, EIF3A, EIF3B, EIF3C, EIF3D, EIF3E, EIF3F, EIF3G, EIF3H, EIF3I, EIF3J, EIF3K, EIF3L, EIF3M, EIPR1, ELAVL1, ELF1, ELMO1, ELMO2, ELOB, ELOC, ELOF1, EMB, EMC1, EMC2, EMC3, EMC4, EMC7, EMD, EMSY, ENPP3, ENPP4, ENSA, ENY2, EP300, EP400, EPG5, EPN1, EPPK1, EPS15, ERAP1, ERH, ERI3, ERMP1, ERO1A, ERP29, ERP44, ERVMER34-1, ESYT1, ESYT2, ETFA, ETFB, ETHE1, EVI2B, EVL, EWSR1, EXOC1, EXOC2, EXOC3, EXOC4, EXOC5, EXOC6, EXOC7, EXOC8, EYA3, F11R, FAAH, FAAH2, FABP5, FADD, FAF1, FAF2, FANCI, FARP2, FAS, FAT3, FBLL1, FBXO6, FBXO7, FCAR, FCHO2, FCN1, FCSK, FDPS, FEN1, FERMT3, FES, FFAR2, FGD3, FGD4, FGF14, FGL2, FGR, FHL3, FHOD1, FIBP, FIS1, FKBP2, FKBP3, FKBP4, FKBP5, FKBP8, FLI1, FLII, FLNA, FLNB, FLNC, FLOT1, FLOT2, FMNL1, FMR1, FNBP1, FNTA, FNTB, FPGT, FPR1, FPR2, FRG1, FRK, FRMD8, FRY, FRYL, FSCN1, FTO, FUBP1, FUBP3, FUS, FXR1, FXR2, FYB1, G3BP1, G3BP2, G6PD, GAA, GABPA, GAK, GALC, GALE, GALK1, GALK2, GALM, GALNS, GALT, GANAB, GANC, GAPT, GAR1, GAS7, GATD1, GATD3, GBF1, GBP1, GBP2, GBP4, GBP5, GCDH, GCN1, GDAP2, GFOD2, GFPT1, GFRA3, GGA1, GGA3, GGCT, GGH, GGPS1, GHDC, GHITM, GID8, GIGYF2, GIT1, GIT2, GLE1, GLIPR2, GLMN, GLOD4, GLRX3, GLTP, GLYR1, GMDS, GMEB2, GMFB, GMFG, GMIP, GMPPA, GMPPB, GMPR2, GNA13, GNA14, GNAI2, GNAI3, GNAQ, GNB1, GNL1, GNPNAT1, GNS, GOLT1B, GPAA1, GPAT3, GPD1L, GPD2, GPR84, GPSM3, GPT, GPX1, GPX4, GPX7, GRB2, GRHPR, GRK6, GRK7, GRN, GSDMD, GSK3A, GSK3B, GSKIP, GSPT2, GSTCD, GSTK1, GSTM1, GSTM2, GSTO1, GSTO2, GSTP1, GSTZ1, GSX1, GTF2B, GULP1, GYS1, GYS2, H1-0, H1-10, H2AC25, H2AX, H2AZ1, HABP2, HACD2, HACD3, HACD4, HACL2, HADHA, HADHB, HAGH, HAT1, HBB, HBS1L, HCFC1, HCK, HCLS1, HCST, HDAC1, HDAC2, HDAC4, HDAC6, HDDC2, HDGF, HDHD2, HDHD5, HEBP1, HEBP2, HELZ2, HERC3, HERC4, HEXA, HEXB, HGFAC, HGH1, HGS, HGSNAT, HIBCH, HINT1, HINT2, HINT3, HIP1, HIRA, HK1, HK2, HK3, HLA-F, HM13, HMGA1, HMGB1, HMGB2, HMGB3, HMGCL, HMGN1, HMGN2, HMGN4, HMOX2, HMSD, HNRNPC, HNRNPD, HNRNPF, HNRNPK, HNRNPL, HNRNPM, HNRNPR, HNRNPU, HOOK3, HPRT1, HRG, HRH4, HSD17B10, HSDL2, HSPA5, HSPA9, HSPB8, HTT, HUWE1, HVCN1, HYLS1, HYOU1, IAH1, ICAM1, ICAM3, IDE, IDH3A, IDH3G, IDUA, IFI30, IFIT1, IFIT2, IFIT3, IFIT5, IFT25, IFT27, IFT80, IGBP1, IGF2R, IGLL5, IGSF6, IKBKB, IKBKG, IKZF1, IL16, IL18, IL3RA, ILF2, ILF3, ILK, ILKAP, IMPA1, IMPA2, INHBA, INPP5D, INPPL1, INTS10, INTS11, INTS13, INTS14, INTS5, INTS7, INTS8, INTS9, IPMK, IPO11, IPO4, IPO5, IPO7, IPO8, IPO9, IRAG2, IRAK3, IRAK4, IRF2, IRF3, IRF9, IRGQ, ISG15, ISG20, ISOC1, ISOC2, IST1, ITCH, ITGAM, ITIH4, ITM2B, ITPA, ITPK1, ITPR2, ITSN1, ITSN2, IVD, IVNS1ABP, IWS1, JAGN1, JAK1, JAK2, JAM3, JAML, JMJD6, JPT1, KASH5, KAT2B, KAT6A, KAT7, KCMF1, KCNIP3, KCNQ3, KDM1A, KDM1B, KDM2A, KDM3B, KDM5A, KHSRP, KIF1B, KIF2A, KIF5B, KIN, KLC1, KLHL2, KMT2D, KNG1, KPNB1, KTN1, KYAT3, LACTB, LAIR1, LAMB1, LAMP1, LAMP2, LARP1, LARP7, LASP1, LAT2, LBR, LCMT1, LCN2, LCP2, LDHA, LDHAL6B, LDHB, LDHC, LEMD2, LETM1, LHPP, LIFR, LIMD2, LIMK2, LIMS1, LMAN1, LMAN2, LMF2, LMNB1, LMNB2, LMTK2, LPIN2, LRBA, LRCH3, LRCH4, LRP5, LRRC7, LRRK1, LRRK2, LSM1, LSM2, LSM3, LSM4, LSM6, LSM7, LSM8, LSP1, LST1, LUC7L, LXN, LY75, LY96, LYG1, LYL1, LYN, LYST, LZIC, MACF1, MAFG, MAGT1, MALT1, MANBA, MANF, MAP1S, MAP2, MAP4, MAPK1, MAPK3, MARK2, MARK3, MAST3, MAT2B, MATR3, MAU2, MAVS, MAX, MBD1, MBD2, MBD4, MBNL1, MBOAT7, MBP, MCAT, MCCC1, MCCC2, MCEE, MCM3, MCMBP, MCTP2, MCTS1, MCU, MDC1, MEAK7, MECP2, MED1, MED14, MED15, MED23, MED30, MED4, MED8, MEFV, MEGF9, MEIOC, MEMO1, MEN1, MEPCE, MESD, MFAP1, MFF, MFN2, MFSD1, MGA, MGAT1, MGLL, MGST1, MGST2, MGST3, MIA3, MICU1, MICU2, MIEN1, MIER1, MIF, MLEC, MLKL, MLX, MMP14, MMP25, MMP8, MMP9, MMS19, MNDA, MOB1B, MOB3A, MOB4, MOGS, MON1B, MON2, MORC3, MOV10, MPC2, MPEG1, MPI, MPP7, MPPE1, MRE11, MRGBP, MRI1, MROH1, MRS2, MSH2, MSH3, MSH6, MSRA, MSRB1, MSRB3, MT-ATP6, MT-ATP8, MT-CO2, MT-CYB, MTA2, MTAP, MTARC1, MTCH2, MTCL3, MTCP1, MTDH, MTHFS, MTMR1, MTMR3, MTMR4, MTMR6, MTMR9, MTOR, MTPN, MTX2, MVP, MX1, MX2, MYADM, MYCBP, MYCN, MYD88, MYDGF, MYG1, MYH14, MYH9, MYL1, MYL6, MYL6B, MYLK3, MYO1C, MYO1F, MYO1G, MYO5A, MYO9B, MYOM1, MZT2B, N4BP1, NAA10, NAA15, NAA50, NADK, NAGA, NAGK, NAMPT, NASP, NAV2, NBAS, NCBP1, NCBP2, NCBP3, NCEH1, NCF1, NCF2, NCF4, NCK1, NCK2, NCKAP1, NCLN, NCOA4, NCOA5, NCOA7, NDC80, NDEL1, NDRG1, NDRG3, NEDD4, NEDD8, NEDD9, NEK7, NEK9, NELFA, NELFB, NFE2, NFKB1, NFKB2, NFXL1, NFYC, NGLY1, NHEJ1, NHSL2, NIBAN1, NIN, NINJ1, NIPBL, NISCH, NIT1, NIT2, NLRC4, NLRP2, NLRX1, NME1, NME2, NMI, NMT1, NNMT, NOMO3, NONO, NOP10, NOP56, NOP58, NOP9, NOSIP, NOVA2, NOX1, NPC1, NPC2, NPL, NPLOC4, NPM1, NPTN, NQO2, NRBF2, NRBP1, NRDC, NRF1, NRM, NRP2, NSDHL, NSF, NSMCE4A, NSUN2, NSUN5, NT5C3A, NTPCR, NUBP1, NUBP2, NUCB1, NUCB2, NUCKS1, NUDC, NUDT16L1, NUDT21, NUDT3, NUDT4, NUDT5, NUMA1, NUMB, NUP35, NUP43, NUP50, NUP54, NUP58, NUP62, NUP85, NUP88, NUP93, NUP98, NUTF2, NXF1, OAS3, OAT, OBSL1, OGA, OGFR, OGT, OLA1, OLFM4, OLR1, OPA1, OPLAH, OR2B2, ORC4, ORM1, OS9, OSBP, OSCAR, OSGEP, OSTC, OSTF1, OTC, OTOGL, OTUB1, OVCA2, OXER1, OXR1, OXSR1, P2RX1, P2RX4, P2RY13, P4HB, PA2G4, PABPC1, PABPC4, PABPN1, PACS1, PADI2, PADI4, PAF1, PAFAH1B1, PAK1, PAK2, PANK2, PANK4, PARK7, PARP4, PARP9, PARVG, PATL1, PAXX, PBDC1, PBK, PBRM1, PCBP1, PCBP2, PCBP3, PCCA, PCID2, PCIF1, PCNA, PCNP, PDCD4, PDCD5, PDCD6, PDE6D, PDIA3, PDIA4, PDIA5, PDIA6, PDK3, PDP1, PDPK1, PDS5A, PDS5B, PDXK, PDZD8, PEBP1, PECAM1, PECR, PEF1, PELO, PELP1, PEPD, PEX14, PFDN1, PFDN2, PFDN4, PFDN5, PFDN6, PGAM1, PGK1, PGK2, PGM1, PGM2, PGM3, PGP, PHB1, PHB2, PHC2, PHF5A, PHGDH, PHIP, PHKG2, PHPT1, PI4KA, PI4KB, PICK1, PIGK, PIGS, PILRA, PIMREG, PIN1, PIN4, PKN1, PLAC8, PLAUR, PLCB2, PLCB3, PLCD1, PLCG2, PLCL2, PLD1, PLD3, PLEC, PLEK, PLIN3, PLK2, PLP2, PLPBP, PLRG1, PLS1, PML, PMM2, PMPCB, PMVK, PNKP, PNPT1, POC1B, POLDIP3, POLH, POLR2A, POLR2B, POLR2C, POLR2G, POTEF, POTEI, POTEJ, PPCS, PPIA, PPIB, PPID, PPIF, PPIG, PPIH, PPIL1, PPIL3, PPIP5K2, PPM1A, PPM1B, PPM1F, PPM1G, PPM1M, PPME1, PPP1CA, PPP1CB, PPP1R12A, PPP1R2, PPP1R3A, PPP2R1A, PPP4C, PPP4R1, PPP5C, PPP6R1, PPP6R3, PPT1, PPWD1, PRAF2, PRAM1, PRCC, PRDX1, PRDX2, PRDX3, PRDX4, PRDX5, PRDX6, PREB, PREP, PREX1, PRG2, PRG3, PRKDC, PRMT1, PRPF19, PRPF3, PRPF31, PRPS1, PRPS2, PRR11, PRR14, PRRC1, PRTN3, PRUNE1, PSD4, PSIP1, PSMD1, PSMD2, PSMD3, PSMD4, PSMD5, PSMD6, PSMD7, PSMD8, PSMD9, PSME1, PSME2, PSME3, PSMF1, PSPC1, PTAFR, PTBP1, PTBP2, PTBP3, PTEN, PTER, PTH2, PTK2B, PTMA, PTMS, PTPA, PTPRA, PTPRC, PTPRE, PTPRJ, PTTG1, PTX3, PUDP, PUF60, PUM3, PURA, PURB, PXK, PXMP2, PYGB, PYGL, PYGM, QDPR, QKI, QPCT, QRFPR, QSOX1, RAB10, RAB13, RAB14, RAB15, RAB18, RAB19, RAB1A, RAB1B, RAB21, RAB24, RAB29, RAB2A, RAB31, RAB32, RAB35, RAB37, RAB3A, RAB3B, RAB3D, RAB43, RAB44, RAB4B, RAB5A, RAB5B, RAB5C, RAB6A, RAB7A, RAB8A, RAB8B, RAB9A, RABL3, RABL6, RAC1, RAC2, RACK1, RAD18, RAD21, RAD50, RAF1, RALA, RALB, RALY, RALYL, RAN, RAP1A, RAP1B, RAP1GDS1, RAP2B, RAP2C, RASA1, RASA2, RBBP4, RBBP5, RBBP7, RBBP9, RBCK1, RBKS, RBL2, RBM10, RBM12, RBM14, RBM17, RBM22, RBM25, RBM26, RBM27, RBM3, RBM39, RBM4, RBM42, RBM47, RBM5, RBM8A, RBMS1, RBMX, RBP1, RBP2, RBPJ, RBX1, RCC1, RCC2, RCE1, RCL1, RDH11, RDH14, REEP5, REL, RENBP, REPS1, REPS2, RER1, RETN, RFC1, RFC2, RFC4, RFC5, RFT1, RFX1, RGL2, RGS11, RGS14, RGS18, RGS19, RHEB, RHOA, RHOF, RHOG, RHOT1, RHOT2, RIC8A, RIGI, RIN3, RINL, RIOK1, RIPK1, RIPK2, RIPK3, RIT1, RMND1, RNASE3, RNF13, RNF20, RNF31, RNF40, RNPS1, RO60, ROCK1, ROCK2, ROGDI, ROS1, RP2, RPE, RPIA, RPL14, RPN1, RPN2, RPP38, RPTOR, RRAGA, RRAGC, RRAGD, RRBP1, RRM1, RRP12, RSBN1, RSU1, RTCA, RTCB, RTF1, RTF2, RTN1, RTN3, RTN4, RUFY1, RWDD1, RXRA, RXRB, S100A6, S100P, S1PR4, SAAL1, SACM1L, SAE1, SAFB, SALL4, SAMD9, SAMM50, SAP18, SAR1A, SAR1B, SARNP, SART3, SASH3, SBDS, SBF1, SCFD1, SCFD2, SCN2A, SCP2, SCRN1, SCRN2, SCYL1, SCYL2, SCYL3, SDE2, SDHA, SDHB, SEC13, SEC62, SEC63, SELENOF, SELENOH, SELENOO, SELENOT, SELL, SEPHS2, SEPTIN1, SEPTIN4, SEPTIN5, SEPTIN6, SEPTIN7, SEPTIN9, SERF2, SERPINA1, SERPINA3, SET, SETX, SF3A1, SF3A2, SF3A3, SF3B1, SF3B2, SF3B3, SF3B4, SF3B5, SF3B6, SFPQ, SFXN1, SGK3, SGPL1, SGTA, SHC1, SHOC2, SHPK, SIKE1, SIN3A, SIPA1, SIRPA, SKA3, SKAP2, SKIC2, SKIC3, SKIC8, SKP1, SLC25A10, SLC25A27, SLC25A6, SLC30A7, SLC33A1, SLC44A1, SLC44A2, SLC66A3, SLC8B1, SLK, SLMAP, SLPI, SMAD2, SMAD4, SMAP1, SMAP2, SMC1A, SMC2, SMC3, SMC4, SMG9, SMPDL3A, SMU1, SMUG1, SND1, SNF8, SNRPA, SNRPD1, SNRPD2, SNRPD3, SNTB1, SNTB2, SNW1, SNX1, SNX11, SNX12, SNX14, SNX15, SNX17, SNX18, SNX2, SNX20, SNX27, SNX29, SNX3, SNX4, SNX5, SNX6, SON, SORBS3, SOS1, SOS2, SP1, SP100, SP110, SPAG1, SPAG9, SPAST, SPCS1, SPCS2, SPCS3, SPG21, SPI1, SPNS1, SPNS3, SPRTN, SPRY4, SPTBN1, SRA1, SRCAP, SRGN, SRP14, SRP19, SRP54, SRP68, SRP72, SRPK1, SRPK2, SRPRA, SRPRB, SRRM1, SRRM2, SRRM4, SRRT, SRSF1, SRSF2, SRSF3, SRSF4, SRSF6, SRSF7, SRSF9, SRXN1, SSBP1, SSH2, SSH3, SSRP1, SSU72, SSX2IP, STAG1, STAG2, STAM, STAM2, STAT1, STAT2, STAT3, STAT6, STAU1, STBD1, STIM1, STING1, STIP1, STK10, STK24, STK26, STK3, STK38, STK39, STK4, STMN1, STOM, STRAP, STRBP, STRN, STRN3, STRN4, STT3A, STT3B, STX11, STX12, STX16, STX18, STX3, STX4, STX5, STX7, STX8, STYX, SUDS3, SUGP2, SULT1A1, SULT1B1, SUMF2, SUMO1, SUMO2, SUN2, SUPT4H1, SUPT5H, SUPT6H, SURF4, SUZ12, SVIL, SVIP, SYAP1, SYF2, SYK, SYMPK, SYN3, SYNC, SYNE1, SYNE2, SYNE3, SYNJ1, SYNRG, SYPL1, SYTL1, TAB1, TACC1, TACC3, TAF15, TAF4, TAF5, TAOK1, TAOK3, TAP1, TAP2, TAPBP, TAPT1, TARM1, TASOR, TBCA, TBCB, TBCC, TBCD, TBK1, TBL2, TBXAS1, TCEA1, TECR, TERF2, TES, TESC, TEX10, TEX2, TFAM, TFB2M, TFCP2, TFDP1, TFEB, TFG, TGFB1, THEM6, THOC2, THOC6, THOP1, THSD1, THYN1, TIA1, TIAL1, TIGAR, TIMM13, TIMM44, TIMM50, TIMP1, TIMP2, TIPRL, TKFC, TKT, TLE3, TLE4, TLK1, TLL1, TLN1, TLR1, TLR2, TLR8, TMA7, TMBIM1, TMC6, TMC8, TMCC3, TMCO1, TMED2, TMED3, TMED4, TMED5, TMED7, TMED8, TMED9, TMOD3, TMPPE, TMUB1, TMX1, TMX2, TMX3, TMX4, TNFAIP6, TNIP1, TNIP2, TNK1, TNPO1, TNPO2, TNPO3, TOM1, TOMM22, TOMM34, TOP1, TOP2B, TOR1A, TOR1B, TOR2A, TOR4A, TP53RK, TPD52, TPD52L2, TPM1, TPM3, TPM4, TPMT, TPP1, TPP2, TPR, TPRKB, TPT1, TRA2A, TRA2B, TRABD, TRADD, TRAF2, TRAF3IP3, TRAF6, TRAM1, TRAP1, TRAPPC14, TREM1, TRIM21, TRIM28, TRIM4, TRIOBP, TRIP12, TRNT1, TRPM2, TRPV2, TRRAP, TSC2, TSFM, TSLIG1, TSN, TSNAX, TSPAN2, TSTD1, TTC1, TTC17, TTC27, TTC3, TTC38, TTC7B, TUFM, TUT7, TWF2, TXNIP, TXNL1, TXNRD1, TXNRD2, TXNRD3, TYRP1, U2AF2, U2SURP, UBA1, UBA3, UBA5, UBA6, UBA7, UBAP1, UBE2A, UBE2B, UBE2F, UBE2H, UBE2I, UBE2K, UBE2M, UBE2N, UBE2O, UBE2Z, UBE3C, UBE4A, UBE4B, UBL3, UBL5, UBN1, UBQLN2, UBR4, UBR5, UBTF, UBXN1, UBXN4, UBXN7, UCHL3, UCHL5, UEVLD, UFC1, UFD1, UFL1, UFM1, UGDH, UMPS, UPF1, UPF2, UPP1, UQCC1, UQCRB, UQCRC1, UQCRC2, UQCRH, UQCRQ, USO1, USP9X, USP9Y, USPL1, VAC14, VAMP2, VAMP3, VAMP7, VAMP8, VAPA, VAPB, VASP, VAT1, VAV1, VAV3, VBP1, VDAC1, VDAC2, VDAC3, VEZF1, VIPAS39, VNN1, VNN2, VPS11, VPS16, VPS18, VPS25, VPS26C, VPS28, VPS29, VPS35, VPS36, VPS39, VPS41, VPS45, VPS4A, VPS4B, VPS50, VPS51, VPS53, VPS54, VPS8, VRK1, VRK3, VSIR, VSTM1, VTA1, VTI1B, WAPL, WAS, WASF2, WBP2, WDFY1, WDFY3, WDFY4, WDR1, WDR11, WDR18, WDR26, WDR37, WDR44, WDR5, WDR7, WDR77, WDR81, WDR82, WDR91, WDR97, WIPF1, WIPI1, WNK1, WNT7A, XAB2, XIRP2, XPO1, XPO4, XPO5, XPO6, XPO7, XPOT, XRCC1, XRCC4, XRCC5, XRCC6, XRN2, YIF1B, YIPF3, YIPF5, YIPF6, YKT6, ZAP70, ZBED1, ZC3HC1, ZFPL1, ZFR, ZHX2, ZMAT2, ZMIZ2, ZMPSTE24, ZNF22, ZNFX1, ZW10, ZWINT, ZYX, ZZEF1

Column: 141289_1_supp_251887_pjqfps.xlsx-Sheet1-Unnamed_3
Caption: Supplemental_Table_1
Genes (5): CYBA, CYBB, ELANE, ITGB2, SLC35C1

Column: 141289_1_supp_251892_pjqfpt.xlsx-NCF1_patient-Gene
Caption: Supplemental_Table_5
Genes (20): AP1G2, AP1M1, CAPG, EP300, EXOC6, HBB, IFIT3, MAST3, MX1, MX2, NCF1, NCF2, NCF4, OAS3, PADI4, PARP9, PLD1, SAMD9, USP9X, WDR44
